Gene lists read by software from the paper's tables and supplementary files (Rummagene). Names were converted to human gene symbols, whatever the organism studied; row order is not kept.

Genes (98): ABCC1 ABRACL ADGRA3 AGAP1 AKR1A1 AMOT APBB2 APCDD1 ARPP21 BMP2 BTLA CD1C CD33 CD59 CDCA7 CDCA7L CLCF1 COL27A1 CPEB4 CREB5 CSRP2 CTHRC1 CXCL8 CYB5R2 DLL1 DOK2 EDEM1 EPB41L2 FAS FGFR1 FGL2 FRMD4A GALNT2 GAS2L1 GCNT2 GDPD5 GLDC GPR183 GPX7 HASPIN HBG1 HBG2 IRF5 IRGM ITGAE KIAA1671 KLF3 KLF4 KLF7 LGALS3 LRIG1 MAF MAP3K8 MTCL1 MYH11 MYO1B MYRIP NHERF2 NPEPL1 NPY NREP NT5DC2 OVCH2 PARD3 PARP1 PDLIM1 PHGDH PHYH PLPPR2 PLXNA3 PRDX1 PRKCE PXN RAP1GAP2 REPS2 RIMS3 RIN3 RUNX2 SALL4 SDK1 SEMA4B SEPHS1 SERPINB9 SLAIN1 SLC2A3 SLC35D2 SNED1 SPRED1 ST6GALNAC2 THBD THRB TINAGL1 TMBIM1 TMEM63B TNFRSF10A TPD52 VIPR1 VPREB1
Column: 41416_2018_22_MOESM1_ESM.docx-2-Supplementary_Table_3_Top_100_deregulated_genes
Caption: The E**1**  Supplementary Information

Paper: PMC5931087
